Paper: PMC11519414 (part 1 of 3)
Source: Rummagene, which extracts columns of genes from supplementary tables. Genes are given as human symbols even where the study used another organism, and not in the table's order.

Column: Table2.XLSX-The_predicted_target_genes_of_a-Table_S2-1_The_predicted_target_genes_of_active_ingredients
Genes (435): ABL1, ACE, ACHE, ACP1, ACP3, ADA, ADAM17, ADAMTS5, ADORA1, ADORA2A, ADORA2B, ADORA3, ADRA2B, ADRB1, ADRB2, ADRB3, AGTR1, AGTR2, AKR1B1, AKR1B10, AKR1C1, AKR1C3, AKT1, AKT2, ALOX12, ALOX15, ALOX5, ALPL, AMPD2, AMPD3, AOC3, APP, AR, ASAH1, AURKA, AURKB, AXL, BACE1, BAD, BCHE, BCL2, BCL2A1, BCL2L1, BCL2L10, BCL2L2, BDKRB1, BRAF, BRD2, BRD3, BRD4, BRS3, CA1, CA12, CA13, CA14, CA2, CA3, CA4, CA5A, CA5B, CA6, CA7, CA9, CAMK2D, CAPN1, CASP1, CASP3, CASP7, CASP8, CCKAR, CCKBR, CCNB3, CCND1, CCND3, CCNE1, CCNE2, CCR1, CCR2, CCR3, CD81, CDC25A, CDC25B, CDC7, CDK1, CDK2, CDK5, CDK5R1, CES2, CFD, CHEK1, CMA1, CNR1, CNR2, CPA1, CPB1, CREBBP, CRHR1, CSF1R, CSNK2A1, CTSA, CTSB, CTSG, CTSK, CTSL, CTSS, CTSV, CX3CR1, CXCL8, CXCR2, CYP17A1, CYP19A1, CYP26A1, CYP26B1, CYP2C9, CYP2D6, CYP3A4, CYP51A1, DAGLA, DGAT1, DHODH, DNM1, DPP4, DPP7, DRD2, DRD3, DRD4, DUSP15, DUSP23, DUSP3, DYRK1A, EDNRA, EDNRB, EGFR, ELANE, ELOVL6, ENPP2, EPHB4, EPHX1, ERBB2, ESR1, ESR2, F10, F11, F13A1, F2R, FAAH, FABP1, FABP2, FABP3, FABP4, FABP5, FBP1, FDFT1, FFAR1, FFAR4, FGFR1, FGR, FKBP1A, FLT1, FLT4, FNTA, FYN, G6PD, GABBR2, GABRA2, GABRB3, GABRG2, GALK1, GCGR, GCK, GDA, GIPR, GLP1R, GLUL, GPBAR1, GPR35, GPR88, GRB2, GRIN1, GRIN2A, GRK2, GRM1, GRM2, GRM4, GRM5, GSK3A, GSK3B, GSR, HCK, HCRTR1, HCRTR2, HDAC1, HDAC6, HMGCR, HNF4A, HRH1, HSD11B1, HSD11B2, HSD17B2, HSD17B3, HSP90AB1, HSPA1A, HTR2A, HTR2B, HTR6, HTR7, IDO1, IGF1R, IL1B, IL6, IMPDH1, IMPDH2, INSR, ITGA2B, ITGAL, ITGAV, ITGB1, ITGB7, ITK, JAK1, JAK2, JAK3, KCNA5, KCNE1, KCNJ1, KCNN4, KDM4A, KDM4B, KDM5B, KDM5C, KDR, KIF11, KIT, LCK, LDHA, LGMN, LIPC, LIPG, LRRK2, LTA4H, LTB4R, LYN, MAOA, MAP3K7, MAP3K8, MAPK1, MAPK10, MAPK11, MAPK14, MAPK3, MAPK8, MAPK9, MCL1, MDM2, MEN1, MERTK, MET, MLNR, MME, MMP1, MMP12, MMP14, MMP2, MMP3, MMP7, MMP8, MMP9, MTNR1A, MTNR1B, MTOR, NAAA, NFKB1, NISCH, NMBR, NOS2, NPC1L1, NPY5R, NQO2, NR1H3, NR1H4, NR3C1, NR3C2, NRP1, NTRK1, NTRK2, NTRK3, NUAK1, OPRD1, OPRM1, OXER1, OXTR, P2RX3, P2RX7, PABPC1, PARP1, PDE10A, PDE2A, PDE4A, PDE4B, PDE4C, PDE4D, PDE5A, PDE6D, PDGFRB, PDPK1, PFKFB3, PGGT1B, PGK1, PGR, PI4KB, PIK3CA, PIK3CB, PIK3CD, PIK3CG, PIM1, PIM2, PKM, PLA2G1B, PLA2G4A, PLAUR, PLK1, PLK4, POLB, PPARA, PPARD, PPARG, PPP1CC, PRCP, PREP, PRKAG1, PRKCA, PRKCD, PRKCH, PRKCQ, PRKCZ, PRKDC, PSEN2, PTAFR, PTGDR, PTGDR2, PTGER1, PTGER2, PTGER3, PTGER4, PTGES, PTGFR, PTGIR, PTGIS, PTGS1, PTGS2, PTK2, PTK2B, PTPN1, PTPN11, PTPN12, PTPN13, PTPN2, PTPN22, PTPN6, PTPN9, PTPRF, PYGL, RAF1, RBP4, REN, RORA, RORB, RORC, RXRB, S1PR1, S1PR3, S1PR4, S1PR5, SCARB1, SCD, SCN10A, SCN2A, SCN9A, SERPINA6, SERPINE1, SHBG, SIGMAR1, SIRT1, SLC16A1, SLC22A12, SLC22A2, SLC22A6, SLC2A1, SLC2A2, SLC2A3, SLC47A1, SLC6A3, SLC6A4, SLC6A9, SLC8A1, SMO, SMYD2, SOAT1, SQLE, SRC, SRD5A1, SRD5A2, SSTR5, STAT5A, STAT5B, SYK, TACR3, TBXA2R, TBXAS1, TDO2, TEK, TERT, TGFBR1, TGM2, THRA, THRB, TLR4, TNFRSF1A, TOP1, TOP2A, TRPA1, TRPC3, TRPC6, TRPM8, TRPV1, TRPV4, TSPO, TTR, TYK2, TYMS, TYRO3, VCP, VDR, WEE1, XDH

Column: Table2.XLSX-The_predicted_target_genes_of_a-Unnamed_1
Genes (130): ACHE, ACR, ADRB1, ADRB2, ALOX15, ALOX5, AZU1, C1RL, C1S, C2, CA2, CA6, CASP3, CASP8, CAT, CDK2, CELA1, CELA2A, CELA2B, CELA3A, CELA3B, CFB, CFD, CFI, CMA1, CORIN, CTRB1, CTRB2, CTRC, CTRL, CTSG, DPEP1, EGFR, ELANE, F10, F11, F12, F2, F7, F9, FYN, GZMA, GZMB, GZMH, GZMK, GZMM, HABP2, HGF, HGFAC, HP, HPN, HPR, KLK1, KLK10, KLK11, KLK12, KLK13, KLK14, KLK15, KLK2, KLK3, KLK4, KLK5, KLK6, KLK7, KLK8, KLK9, KLKB1, LPA, MAOA, MAOB, MASP1, MASP2, MST1, MTRR, NDOR1, NOS1, NOS2, NOS3, OVCH1, PLAT, PLAU, PLG, PNP, POR, PROC, PROZ, PRSS1, PRSS12, PRSS21, PRSS22, PRSS27, PRSS3, PRSS33, PRSS36, PRSS37, PRSS38, PRSS48, PRSS50, PRSS53, PRSS54, PRSS55, PRSS57, PRSS58, PRSS8, PRTN3, PTGS1, PTGS2, ST14, TMPRSS11A, TMPRSS11B, TMPRSS11D, TMPRSS11E, TMPRSS11F, TMPRSS12, TMPRSS13, TMPRSS15, TMPRSS2, TMPRSS3, TMPRSS4, TMPRSS5, TMPRSS6, TMPRSS7, TMPRSS9, TP53, TPSAB1, TPSD1, TPSG1, TYW1, VKORC1

Column: Table2.XLSX-The_predicted_target_genes_of_a-Unnamed_2
Genes (190): ADAM17, ADH1B, ADH5, ADORA2A, AKR1B1, AKR1C1, AKR1C2, AKR1C3, AKT1, ALB, AMY1A, AMY1B, AMY1C, ANG, ANXA5, APCS, APOA2, AR, ARF1, AURKA, AZGP1, B3GAT1, BACE1, BAG1, BCAT2, BCHE, BMP2, BMP7, C1R, C8G, CA1, CA12, CA2, CASP3, CASP7, CBS, CCNA2, CDK2, CDK5R1, CES1, CFB, CFD, CHEK1, CHIT1, CLPP, CMA1, CPB1, CRAT, CSNK1G2, CSNK2A1, CTNNA1, CTSB, CTSD, CTSK, CTSS, CTSV, CYP19A1, DAO, DAPK1, DDX6, DHFR, DHODH, DHPS, DPP4, DUSP6, EEA1, EGFR, EPHB4, ESR1, ESR2, ESRRA, ESRRG, F10, F2, F7, FABP4, FAP, FCAR, FGFR1, FKBP1A, FNTA, GATM, GC, GSR, GSTP1, HADH, HCK, HMGCR, HNF4G, HSD11B1, HSD17B1, HSD17B11, HSP90AA1, HSPA8, IGF1, IGF1R, IMPA1, ITGAL, KDR, KIF11, KIF5B, KYAT1, L3MBTL1, LCK, LCN2, LDHB, LGALS7, LGALS7B, LTA4H, LTF, MAOB, MAPK1, MAPK10, MAPK14, MAPK8, MAPKAPK2, MDM2, ME2, MET, MIF, MMP12, MMP13, MMP3, MMP8, MTAP, MTHFD1, NOS3, NQO1, NQO2, NR1H2, NR1H4, NR1I3, NR3C2, NUDT9, OTC, PAH, PARP1, PDE3B, PDE4B, PDE4D, PDE5A, PDHB, PDPK1, PGR, PIK3CG, PIM1, PLA2G10, PLA2G2A, PLG, PLK1, PNMT, PNP, PNPO, PPARD, PPARG, PPIA, PPP5C, PRDX2, PRDX5, PRKACA, PSPH, PTPN1, PTPN11, PYGL, QPCT, REN, RIDA, RORA, RXRA, SEC14L2, SELP, SHBG, SNRPA, SORD, SPARC, SRC, STS, SULT2A1, TGFBR1, TGFBR2, THRB, TNNC1, TRAPPC3, TREM1, TTPA, TTR, TYMP, TYMS, WAS, YARS1

Column: Table2.XLSX-The_predicted_target_genes_of_a-Unnamed_3
Genes (674): ABL1, ACE, ACHE, ACP1, ACP3, ACR, ADA, ADAM17, ADAMTS5, ADH1B, ADH5, ADORA1, ADORA2A, ADORA2B, ADORA3, ADRA2B, ADRB1, ADRB2, ADRB3, AGTR1, AGTR2, AKR1B1, AKR1B10, AKR1C1, AKR1C2, AKR1C3, AKT1, AKT2, ALB, ALOX12, ALOX15, ALOX5, ALPL, AMPD2, AMPD3, AMY1A, AMY1B, AMY1C, ANG, ANXA5, AOC3, APCS, APH1A, APH1B, APOA2, APP, AR, ARF1, ASAH1, AURKA, AURKB, AXL, AZGP1, AZU1, B3GAT1, BACE1, BAD, BAG1, BCAT2, BCHE, BCL2, BCL2A1, BCL2L1, BCL2L10, BCL2L2, BDKRB1, BMP2, BMP7, BRAF, BRD2, BRD3, BRD4, BRS3, C1R, C1RL, C1S, C2, C8G, CA1, CA12, CA13, CA14, CA2, CA3, CA4, CA5A, CA5B, CA6, CA7, CA9, CAMK2D, CAPN1, CASP1, CASP3, CASP7, CASP8, CAT, CBS, CCKAR, CCKBR, CCNA1, CCNA2, CCNB1, CCNB2, CCNB3, CCND1, CCND2, CCND3, CCNE1, CCNE2, CCR1, CCR2, CCR3, CD81, CDC25A, CDC25B, CDC7, CDK1, CDK2, CDK4, CDK5, CDK5R1, CELA1, CELA2A, CELA2B, CELA3A, CELA3B, CES1, CES2, CFB, CFD, CFI, CHEK1, CHIT1, CLPP, CMA1, CNR1, CNR2, CORIN, CPA1, CPB1, CRAT, CREBBP, CRHR1, CSF1R, CSNK1G2, CSNK2A1, CTNNA1, CTRB1, CTRB2, CTRC, CTRL, CTSA, CTSB, CTSD, CTSG, CTSK, CTSL, CTSS, CTSV, CX3CR1, CXCL8, CXCR2, CYP17A1, CYP19A1, CYP26A1, CYP26B1, CYP2C9, CYP2D6, CYP3A4, CYP51A1, DAGLA, DAO, DAPK1, DDX6, DGAT1, DHFR, DHODH, DHPS, DNM1, DPEP1, DPP4, DPP7, DRD2, DRD3, DRD4, DUSP15, DUSP23, DUSP3, DUSP6, DYRK1A, EDNRA, EDNRB, EEA1, EGFR, ELANE, ELOVL6, ENPP2, EPHB4, EPHX1, ERBB2, ESR1, ESRRA, ESRRG, F10, F11, F12, F13A1, F2, F2R, F7, F9, FAAH, FABP1, FABP2, FABP3, FABP4, FABP5, FAM110A, FAP, FBP1, FCAR, FDFT1, FFAR1, FFAR4, FGFR1, FGR, FKBP1A, FLT1, FLT4, FNTA, FNTB, FYN, G6PD, GABBR1, GABBR2, GABRA1, GABRA2, GABRA3, GABRA5, GABRA6, GABRB3, GABRG2, GALK1, GATM, GC, GCGR, GCK, GDA, GIPR, GLP1R, GLUL, GLYAT, GPBAR1, GPR35, GPR88, GRB2, GRIN1, GRIN2A, GRIN2B, GRK2, GRM1, GRM2, GRM4, GRM5, GSK3A, GSK3B, GSR, GSTP1, GZMA, GZMB, GZMH, GZMK, GZMM, HABP2, HADH, HCK, HCRTR1, HCRTR2, HDAC1, HDAC6, HGF, HGFAC, HMGCR, HNF4A, HNF4G, HP, HPN, HPR, HRH1, HSD11B1, HSD11B2, HSD17B1, HSD17B11, HSD17B2, HSD17B3, HSP90AA1, HSP90AB1, HSPA1A, HSPA8, HTR2A, HTR2B, HTR6, HTR7, ICAM1, IDO1, IGF1, IGF1R, IL1B, IL6, IMPA1, IMPDH1, IMPDH2, INSR, ITGA2B, ITGA4, ITGAL, ITGAV, ITGB1, ITGB2, ITGB3, ITGB7, ITK, JAK1, JAK2, JAK3, KCNA5, KCNE1, KCNJ1, KCNN4, KCNQ1, KDM4A, KDM4B, KDM5B, KDM5C, KDR, KIF11, KIF5B, KIT, KLK1, KLK10, KLK11, KLK12, KLK13, KLK14, KLK15, KLK2, KLK3, KLK4, KLK5, KLK6, KLK7, KLK8, KLK9, KLKB1, KYAT1, L3MBTL1, LCK, LCN2, LDHA, LDHB, LGALS7, LGALS7B, LGMN, LIPC, LIPG, LPA, LRRK2, LTA4H, LTB4R, LTF, LYN, MAOA, MAOB, MAP3K7, MAP3K8, MAPK1, MAPK10, MAPK11, MAPK14, MAPK3, MAPK8, MAPK9, MAPKAPK2, MASP1, MASP2, MCL1, MDM2, ME2, MEN1, MERTK, MET, MIF, MLNR, MME, MMP1, MMP12, MMP13, MMP14, MMP2, MMP3, MMP7, MMP8, MMP9, MST1, MTAP, MTHFD1, MTNR1A, MTNR1B, MTOR, MTRR, NAAA, NANOS1, NANOS2, NANOS3, NCSTN, NDOR1, NFKB1, NISCH, NMBR, NOS1, NOS2, NOS3, NPC1L1, NPY5R, NQO1, NQO2, NR1H2, NR1H3, NR1H4, NR1I3, NR3C1, NR3C2, NRP1, NTRK1, NTRK2, NTRK3, NUAK1, NUDT9, OPRD1, OPRM1, OTC, OVCH1, OXER1, OXTR, P2RX3, P2RX7, PABPC1, PAH, PARP1, PDE10A, PDE2A, PDE3B, PDE4A, PDE4B, PDE4C, PDE4D, PDE5A, PDE6D, PDGFRB, PDHB, PDPK1, PFKFB3, PGGT1B, PGK1, PGR, PI4KB, PIK3CA, PIK3CB, PIK3CD, PIK3CG, PIM1, PIM2, PKM, PLA2G10, PLA2G1B, PLA2G2A, PLA2G4A, PLAT, PLAU, PLAUR, PLG, PLK1, PLK4, PNMT, PNP, PNPO, POLB, POR, PPARA, PPARD, PPARG, PPIA, PPP1CC, PPP5C, PPY, PRCP, PRDX2, PRDX5, PREP, PRKAA2, PRKAB1, PRKACA, PRKAG1, PRKCA, PRKCD, PRKCH, PRKCQ, PRKCZ, PRKDC, PROC, PROZ, PRSS1, PRSS12, PRSS21, PRSS22, PRSS27, PRSS3, PRSS33, PRSS36, PRSS37, PRSS38, PRSS48, PRSS50, PRSS53, PRSS54, PRSS55, PRSS57, PRSS58, PRSS8, PRTN3, PSEN1, PSEN2, PSENEN, PSPH, PTAFR, PTGDR, PTGDR2, PTGER1, PTGER2, PTGER3, PTGER4, PTGES, PTGFR, PTGIR, PTGIS, PTGS1, PTGS2, PTK2, PTK2B, PTPN1, PTPN11, PTPN12, PTPN13, PTPN2, PTPN22, PTPN6, PTPN9, PTPRF, PYGL, QPCT, RAF1, RBP4, REN, RIDA, RORA, RORB, RORC, RXRA, RXRB, S1PR1, S1PR3, S1PR4, S1PR5, SCARB1, SCD, SCN10A, SCN2A, SCN9A, SEC14L2, SELP, SERPINA6, SERPINE1, SHBG, SIGMAR1, SIRT1, SLC16A1, SLC22A12, SLC22A2, SLC22A6, SLC2A1, SLC2A2, SLC2A3, SLC47A1, SLC6A3, SLC6A4, SLC6A9, SLC8A1, SMO, SMYD2, SNRPA, SOAT1, SORD, SPARC, SQLE, SRC, SRD5A1, SRD5A2, SSTR5, ST14, STAT5A, STAT5B, STK4, STS, SULT2A1, SYK, TACR3, TBXA2R, TBXAS1, TDO2, TEK, TERT, TGFBR1, TGFBR2, TGM2, THRA, THRB, TLR4, TMPRSS11A, TMPRSS11B, TMPRSS11D, TMPRSS11E, TMPRSS11F, TMPRSS12, TMPRSS13, TMPRSS15, TMPRSS2, TMPRSS3, TMPRSS4, TMPRSS5, TMPRSS6, TMPRSS7, TMPRSS9, TNFRSF1A, TNNC1, TOP1, TOP2A, TP53, TPSAB1, TPSD1, TPSG1, TRAPPC3, TREM1, TRPA1, TRPC3, TRPC6, TRPM8, TRPV1, TRPV4, TSPO, TTPA, TTR, TYK2, TYMP, TYMS, TYRO3, TYW1, VCP, VDR, VKORC1, WAS, WEE1, XDH, YARS1

Column: Table2.XLSX-The_predicted_target_genes_of_p-Table_S2-2_The_predicted_target_genes_of_pneumonia
Genes (96): ABCF1, ABO, ACE, ACE2, AGT, AHR, ATP11A, BCL11A, BSG, BTK, CASP1, CCL11, CCL17, CCL19, CCL2, CCL20, CCL24, CCL3, CCL4, CCL7, CCL8, CCR1, CCR2, CCR6, CCR9, CCRL2, CD209, CD40LG, CRP, CSF2, CSF3, CX3CL1, CXCL1, CXCL10, CXCL5, CXCL8, CXCL9, CXCR2, CXCR3, DEFB4A, EGR1, F8, FUT2, HCK, HMOX1, ICAM5, IFNAR2, IFNG, IKBKB, IL10, IL10RB, IL13, IL17A, IL18, IL1B, IL1R1, IL1R2, IL2, IL2RA, IL2RB, IL33, IL4, IL5RA, IL6, IL6ST, IL7, ITGB2, LIAS, LZTFL1, MAPK1, MAPK3, MASP2, MUC1, MYD88, MYLK, NANOS2, NOS2, OAS1, PARP1, PF4, PLSCR1, POMC, SELE, SGPP1, SIRT1, SPP1, TGFB1, TLR4, TMEM106B, TMPRSS2, TMPRSS4, TNF, TNFRSF1A, TNFRSF1B, TYK2, UGCG

Column: Table2.XLSX-The_predicted_target_genes_of_p-Unnamed_1
Genes (958): ABCA1, ABCA3, ABCB6, ABCF1, ABCG2, ABHD6, ACADVL, ACCS, ACE, ACE2, ACKR1, ACKR3, ACP5, ACSS2, ACTA1, ADA, ADAM17, ADAM8, ADIPOQ, ADM, ADORA2A, ADORA2B, ADORA3, ADRB2, AGER, AGRP, AGT, AHR, AHSA1, AIDA, AIM2, AIMP2, AKR1B1, AKT1, AKT2, ALB, ALDH7A1, ALOX12, ALOX15, ALOX5, AMBP, ANGPT1, ANGPT2, ANK1, ANXA2, ANXA5, AOAH, AOC1, AOC2, AOC3, APOA1, APOE, APRT, AQP1, AQP4, AQP5, AR, AREL1, ARG1, ARHGEF2, ARHGEF5, ARID3B, ARIH1, ARTN, ASAH1, ASCC2, ATF3, ATG7, ATM, ATP4A, ATXN7, AVP, BAAT, BAG1, BATF2, BAX, BCHE, BCL2, BCL6, BDKRB1, BDNF, BECN1, BMP1, BMP4, BMP6, BPIFA1, BRCA1, BRCA2, BRD4, BST1, BTBD8, BTK, BTRC, BUD23, C3, C3AR1, C4BPB, C5AR1, CALCA, CAMP, CAP1, CARD10, CARD11, CASP1, CASP3, CASP8, CAT, CAV1, CBLL2, CCDC22, CCDC39, CCDC40, CCL11, CCL13, CCL17, CCL18, CCL19, CCL2, CCL20, CCL21, CCL22, CCL24, CCL26, CCL3, CCL4, CCL4L1, CCL5, CCL7, CCL8, CCN1, CCN2, CCNO, CCR1, CCR2, CCR3, CCR4, CCR6, CCR7, CCR8, CCR9, CD14, CD19, CD2, CD200, CD248, CD274, CD276, CD28, CD40, CD40LG, CD44, CD46, CD55, CD5L, CD68, CD80, CD81, CD83, CD86, CDC42, CDK15, CDK16, CDKN2A, CEACAM5, CEL, CELF2, CEMIP, CFAP298, CFAP300, CFAP97, CFB, CFD, CFH, CFHR1, CFI, CFP, CFTR, CHD7, CHI3L1, CHIA, CHRM3, CHRNA4, CHUK, CILK1, CIRBP, CLCA1, CLDN1, CLDN2, CLDN7, CLEC1B, CLEC6A, CLEC7A, CLEC9A, CLOCK, CMKLR1, CNR2, COL4A5, COLEC11, COX8A, CP, CPAP, CPS1, CR2, CREBBP, CRISP2, CRK, CRLF2, CRLS1, CRP, CRPPA, CSF1, CSF2, CSF3, CST3, CTLA4, CTNNB1, CTSA, CTSG, CTSK, CTSS, CUX1, CX3CL1, CXCL1, CXCL10, CXCL12, CXCL13, CXCL2, CXCL5, CXCL8, CXCL9, CXCR2, CXCR3, CXCR4, CXCR5, CXCR6, CYBB, CYLD, CYP1A1, CYP1A2, CYP2A13, CYP2B6, CYP2E1, CYSLTR1, DCD, DCDC2, DCLRE1C, DDT, DECR1, DEFB4A, DHFR, DHPS, DNAAF1, DNAAF11, DNAAF19, DNAAF2, DNAAF3, DNAAF4, DNAAF5, DNAAF6, DNAH1, DNAH11, DNAH5, DNAI1, DNAI2, DNAJB13, DNAJC5, DNAL1, DNASE1, DNMT3B, DOCK8, DPP4, DPT, DRC1, DRC2, DRC4, DROSHA, DUOXA1, ECE1, EDN1, EDNRA, EGF, EGFR, EGLN1, EGR1, ELANE, ELN, EMP1, ENTPD1, EPG5, EPHX2, EPO, ERBB2, ERG, ESAM, ESR1, ESR2, ETS2, EXO1, F2, F2R, F2RL1, F3, F8, FABP4, FABP5, FAS, FASLG, FBXO15, FCAR, FCGR1A, FCGR2A, FCGR2B, FCGR3A, FCGR3B, FCN2, FDPS, FER, FES, FEV, FGF21, FGF7, FGG, FKBP4, FLT3, FLT3LG, FOS, FOSB, FOSL1, FOXD1, FOXF1, FOXM1, FOXN1, FOXO3, FOXP3, FPR1, FPR2, FSCN1, FST, FSTL1, FUT2, FXN, FXYD5, GAA, GABPA, GAS2L2, GAS6, GATA3, GCLC, GCLM, GDF15, GDF2, GFI1, GGPS1, GHRHR, GIPC1, GLA, GOT2, GP6, GPR15, GPRC5A, GPT, GPX1, GRAP2, GRK2, GRN, GSDMB, GSR, GSTM1, GSTP1, GSTT1, GTF2H4, GZMA, GZMB, HACD1, HAMP, HAVCR1, HAVCR2, HBEGF, HCCS, HDAC6, HDAC9, HGF, HIF1A, HLA-C, HLA-DPB1, HLA-DQA2, HLA-DRB1, HLA-E, HMGB1, HMOX1, HP, HPGDS, HPR, HPX, HRG, HSD11B1, HSH2D, HSPA14, HSPA1A, HSPA1B, HSPA4, HSPB1, HSPB2, HSPB3, HSPD1, HTRA3, HYDIN, IBTK, ICAM1, ICOS, ICOSLG, ID2, IDO1, IFIH1, IFNAR1, IFNB1, IFNG, IFNGR1, IGF1, IKBKB, IKBKG, IL10, IL10RB, IL11, IL13, IL15, IL16, IL17A, IL17B, IL17C, IL17D, IL17F, IL17RE, IL18, IL19, IL1A, IL1B, IL1R1, IL1R2, IL1RN, IL2, IL20, IL20RA, IL21R, IL22, IL22RA2, IL23A, IL25, IL27, IL27RA, IL2RA, IL2RB, IL2RG, IL31, IL31RA, IL33, IL36G, IL37, IL4, IL5, IL5RA, IL6, IL6ST, IL7, IL7R, IL9, IMMT, INSRR, IRAK3, IRF4, IRF5, IRF8, ISG20, ISYNA1, ITCH, ITGA4, ITGA5, ITGAE, ITGAV, ITGAX, ITGB2, ITGB4, IVNS1ABP, JAK1, JAK3, JAM3, JTB, JUN, JUNB, JUND, KCNK6, KLF10, KLF2, KLF4, KLHL2, KNG1, KRT19, LAIR1, LAMA1, LAMC2, LATS2, LCLAT1, LCN2, LCT, LEP, LGALS3, LGALS9, LIF, LIG4, LILRB4, LNPEP, LPA, LPAR1, LPAR2, LRBA, LRPPRC, LRRC56, LSP1, LTB4R, LTB4R2, LTBP3, LY96, MAP3K14, MAP3K19, MAP3K7, MAP3K8, MAPK1, MAPK14, MAPK3, MAPK8, MARCHF1, MARK2, MAS1, MASP2, MBL2, MCAM, MCEE, MCIDAS, MCL1, MECP2, MEFV, MEIS1, MFAP1, MIA, MICA, MIF, MIP, MLKL, MMP12, MMP13, MMP2, MMP28, MMP3, MMP8, MMP9, MOK, MORF4L1, MOXD1, MPO, MPP1, MPPE1, MPRIP, MRC1, MRC2, MS4A1, MS4A2, MSC, MSMB, MT-CO1, MT-CO2, MT-CYB, MTOR, MTSS2, MUC1, MUC2, MUC5AC, MUC5B, MUL1, MYD88, MYDGF, MYH11, MYLK, MYO18A, NAAA, NAMPT, NBEAL2, NBR1, NCF2, NCF4, NELFCD, NEO1, NFATC2, NFATC3, NFE2L2, NFKB1, NFKB2, NFKBIA, NINJ1, NIPBL, NKX2-1, NLRC4, NLRP12, NLRP3, NLRP6, NME8, NMU, NOD1, NOD2, NOS2, NOS3, NOTCH1, NPC2, NPHS1, NPR1, NR1I2, NR2C2, NR3C1, NR3C2, NR4A1, NSMCE3, NTF3, NTS, OAS3, OCLN, ODAD1, ODAD2, ODAD3, ODAD4, OFD1, OR10A4, OSBP2, OSM, OSTM1, P2RY1, P2RY12, P2RY6, P4HB, PADI4, PAEP, PARP1, PARP9, PBK, PCP4, PDCD1, PDE4A, PDE5A, PDE7A, PDPN, PEBP1, PECAM1, PER2, PES1, PF4, PGAM5, PGF, PGLYRP4, PGPEP1, PHB1, PHLPP2, PI3, PIAS1, PIGW, PIK3CA, PIK3CB, PIK3CD, PIK3CG, PIK3R3, PIKFYVE, PINK1, PIWIL4, PLA2G15, PLA2G1B, PLA2G2A, PLA2G4A, PLA2G5, PLA2G6, PLAAT4, PLAT, PLAU, PLCL1, PLD1, PLD2, PLEKHA7, PLG, PLXNC1, PMEL, PNP, POLDIP2, POLG2, POMC, POR, POSTN, PPARG, PPM1K, PPP1R11, PPP6R2, PRCP, PRDX4, PREP, PRKACG, PRKAR1A, PRKCA, PRKCD, PRKN, PRMT1, PROC, PROCR, PRSS2, PRSS55, PSIP1, PSMD12, PTAFR, PTGDR2, PTGDS, PTGER3, PTGER4, PTGES, PTGS1, PTGS2, PTPA, PTPN11, PTPN22, PTPRC, PTX3, PYCARD, RAC1, RAC2, RAG1, RAG2, RANBP2, RAP1B, RARA, RARB, RASA1, RBM8A, REG3A, REN, RENBP, RETNLB, RGS2, RIPK1, RIPK3, RIT1, RNASE2, RNASE3, RNF125, RNF19A, RNF19B, RNGTT, RORA, ROS1, RPGR, RPS19, RRBP1, RSPH1, RSPH3, RSPH4A, RSPH9, RTEL1, RTL1, RTN3, RUNX1, RYR1, S100A1, S100A12, S100A9, S100B, S1PR1, S1PR2, SAA1, SAA2, SAFB, SARS1, SARS2, SART3, SAT1, SCAF1, SCAF11, SCGB1A1, SCGB3A2, SCT, SDC1, SDC2, SDC4, SEC14L2, SELENON, SELL, SELP, SELPLG, SEMA4A, SEMA6A, SEMA7A, SERPINA1, SERPINB1, SERPINB6, SERPIND1, SERPINE1, SERPING1, SETMAR, SFRP5, SFTPA1, SFTPA2, SFTPB, SFTPC, SFTPD, SGCG, SGK1, SGPL1, SH2D1A, SHBG, SHH, SIGIRR, SIGLEC8, SIRT1, SIVA1, SIX2, SLC11A2, SLC12A2, SLC17A5, SLC27A5, SLC2A10, SLC35A1, SLC35C1, SLC52A1, SLC52A2, SLC5A1, SLC8A1, SLC9A6, SLIT2, SLPI, SMARCD2, SMC3, SMOX, SMPD1, SMPD2, SMUG1, SND1, SOCS1, SOCS2, SOCS3, SOD2, SORBS1, SPAG1, SPESP1, SPHK1, SPHK2, SPP1, SPZ1, SRP54, SSRP1, ST8SIA4, STAT1, STAT3, STK36, STK39, STS, SULF1, SYK, TAC1, TAGLN, TBK1, TBX21, TBXA2R, TCIRG1, TEK, TERT, TFPI, TFRC, TGFA, TGFB1, THBS1, THBS2, TICAM1, TIMELESS, TIMP1, TIMP3, TIPE2, TIRAP, TLK1, TLR2, TLR3, TLR4, TLR5, TLR8, TLR9, TM7SF2, TNF, TNFAIP3, TNFAIP6, TNFRSF11A, TNFRSF13B, TNFRSF13C, TNFRSF1A, TNFRSF1B, TNFRSF25, TNFRSF6B, TNFRSF8, TNFSF10, TNFSF12, TNFSF14, TNFSF4, TNNI3, TP53, TPX2, TRAF1, TRAF3IP2, TRAF5, TREM1, TRIM21, TRIM65, TRIM69, TRPA1, TRPM2, TRPM8, TRPV1, TRPV2, TRPV4, TSLP, TSPO, TTF1, TTR, TUT7, TWIST2, TXN, TYMS, UBAC1, UBE2Z, UCN3, UGCG, UNC119, UROD, USE1, USP13, VASP, VCAM1, VCAN, VCP, VDR, VEGFA, VHL, VIM, VIP, VSIR, VTN, VWF, WAS, WDR26, WNK4, WNT4, WNT5A, WWP2, XPR1, ZAP70, ZBTB24, ZC3H12A, ZEB1, ZFP36, ZMYND10
